Paper: PMC9338511
Source: Rummagene, which extracts columns of genes from supplementary tables. Genes are given as human symbols even where the study used another organism, and not in the table's order.

Column: 12872_2022_2747_MOESM1_ESM.docx-1-Gene1
Caption: This study included **1**  Additional file 1: Table S1. Up-regulated and down-regulated DEGs obtained from GSE132651 dataset. Table S2. The correlation coefficients between overlapping genes and FRG
Genes (6): PBK, RAD51AP1, PCNA, CDK1, CCNA2, RRM2

Column: 12872_2022_2747_MOESM2_ESM.xlsx-6e211c6449192ce19b98226b5cb7f79-Genes
Caption: during this study are included in this published article and its Additional files 1, **2**  Additional file 2: Table S3. Raw data on the correlation of overlapping genes and FRG
Genes (8): RRM2, CDK1, CCNA2, PBK, PCNA, RAD51AP1, GPX4, TFRC
